Paper: PMC12612263
Source: Rummagene, which extracts columns of genes from supplementary tables. Genes are given as human symbols even where the study used another organism, and not in the table's order.

Column: 41598_2025_23332_MOESM1_ESM.xlsx-Table_S2-Supplementary_Table_S2_Putative_target_genes_of_miR-106b-5p
Genes (121): REST ANKRD29 GPR63 RASGRF2 RUFY2 ZNFX1 ARHGAP12 ZNF652 LAMA3 EPHA5 NPAT HYCC2 PEX5L KLHL28 DYNC1LI2 KCNB1 VASH2 ITGB8 ATXN1L NCKAP5 CFL2 E2F1 STK17B RBL2 RAB22A KMT2B ZNF512B ZBTB4 TRIM36 KAT2B C2CD2 PGM2L1 B3GALT2 FSD1L SERTAD2 FRMD6 ARID4A EFCAB14 ZFP91 ZC3H12C ELK4 FYCO1 CLOCK NIBAN1 SACS ZNF827 TBC1D9 SLC24A2 STXBP5 UBXN2A SPRED1 ANKRD52 RPS6KA5 HSPA8 LRIG1 ZFYVE9 USP3 SLC40A1 EZH1 TRIP10 DPYSL5 SAR1B EIF5A2 TET3 AAK1 PKD2 NR2C2 ZBTB41 ITPRIPL2 USP46 NPAS2 BNIP2 NFAT5 CCND1 GLIS3 BCL11B USP31 RGL1 NAPEPLD KIAA0513 GPR137C LAPTM4A EPHA7 FBXL5 SAMD12 MKRN1 PTPN4 SALL3 FCHO2 ANKIB1 PURB PHC3 NCOA3 SEMA7A U2SURP ATAD2 ENPP5 TXNIP ZNF704 AKTIP ZXDA FRS2 FOXJ3 FAM117B VANGL1 ZFYVE26 ZNF800 KCNK10 MED12L ANKRD33B RRAGD GXYLT1 FGD5 ARID4B REEP3 CEP97 DENND10 VLDLR HS3ST5 ITGA4 TBC1D20

Column: 41598_2025_23332_MOESM1_ESM.xlsx-Table_S2-Unnamed_1
Genes (121): AGO1 PDE3B WDFY3 NRIP3 TMEM127 RORC PCDHAC2 PCDHA4 DCBLD2 CSRNP3 ENTREP2 GAB1 STK38 EGR2 LASP1 TET1 YOD1 PCDHA7 PCDHA13 RPS6KA4 LRRC55 RASD1 MKNK2 XRN1 ANO6 USP28 IL6ST SUCO PTPRD RAB11FIP5 BRWD1 PPP1R3B ANKH EEIG1 PCDHA3 STRIP2 PPP6C DNAJC27 FAT2 RAB11FIP1 SALL1 TNKS2 KMT2A SPOPL ATL3 DORIP1 TIAM1 ZBTB33 RB1CC1 SCN1A RRM2 WNK3 LRP8 NEDD4L SNTB2 PCDHA10 RACGAP1 ANKRD17 HEG1 L3MBTL3 SOS1 IGSF10 RUNX3 CERCAM SSH1 DAB2 TRIP11 BNC2 SESN3 RAB5B MAP3K9 SRCIN1 KIF3B ADAM9 UBE2Q2 TMEM168 UNC80 ACSL4 RAP2C AP2B1 LRCH1 DRD1 IQSEC2 BBX FZD3 LDLRAP1 ERC1 LIMK1 CEP120 SLC16A9 RORA RAB8B FNDC3B KLF11 PRDM6 ABCA1 ARHGAP26 S1PR1 RAPH1 PCDHA6 ETV1 SLC46A3 ULK1 NIN ANKFY1 OCRL PPP1R15B LYST ARMC8 PCDHA1 ISM2 HAS2 PCDHAC1 PCDHA2 PCDHA12 PTPN3 PCDHA8 LPGAT1 DNAJC16 ZBTB20 PCDHA5

Column: 41598_2025_23332_MOESM1_ESM.xlsx-Table_S2-Unnamed_2
Genes (118): PDGFRA TMEM167A DUSP8 IL1RAP ARAP2 SSX2IP TPRG1L REPS2 KPNA2 SLC22A23 PLAGL2 ZNF236 MYLIP GOLGA1 SNX16 FOXK2 LMO3 CAPN15 SRGAP1 NFIC FBXL3 TANC1 CEP170 ARHGEF11 HIF1A ATG14 SMOC2 PFKFB3 DNAL1 ENTPD4 SMAD5 SFMBT1 AKAP13 REV3L ZDHHC9 SLC33A1 MYNN USP6 MAPK4 ABCG4 ZNF25 CREB1 ATXN7L1 CREB5 BCL2L11 SCAMP5 OTUD4 SAMD8 FAM199X TSPAN9 USP32 PLAG1 WEE1 RAB10 IKZF4 KIF26B KLHL15 MTMR3 MCF2L ZBTB8A FNBP1L CHD5 NFIB PTGDR MCL1 SCN2B AKAP11 GOSR1 C3orf70 BICC1 PIK3R1 APP UBE3C NACC2 SNX8 FAT4 MMP24 PLXNA1 ABL2 OXR1 ATG2B FLT1 PLXDC2 ST3GAL1 PKD1 ROCK2 SPTY2D1 SLITRK2 WDFY2 FBXO31 ZNF202 SH3PXD2A PGBD5 SGTB PAFAH1B1 PRR14L ARHGEF18 SH3BP5 BICD2 PHIP TENM1 ABI1 PANX2 FBXO21 ZBTB21 PLCB1 PCDHA11 DOCK4 TNFAIP1 NBEA OSTM1 GABBR2 ANKRD13C ARHGEF10 PDLIM5 PTPN21 SLC30A7 ATXN1

Column: 41598_2025_23332_MOESM1_ESM.xlsx-Table_S2-Unnamed_3
Genes (119): NEURL1B DOK6 UBASH3A ITFG1 TBC1D2 NIBAN2 SRGAP3 CERS6 NDEL1 CELSR2 ZFYVE16 ITPKB RPS6KA6 NUFIP2 RNF217 CACUL1 TUSC2 IL17RD SMAD1 ZNF280B ZRANB1 ACBD5 RASGEF1A PPM1A TMBIM6 SLC4A4 CIT CYB561D1 SHANK2 SFXN5 RNF13 HDAC4 COL4A3 TMTC1 RAB30 IPMK KPNA4 RCOR1 STYX PDPR EPGN GGCX IPO9 GIT2 TNRC6B SPRY4 SLC6A9 TADA2B M6PR GID4 ZC3H7B MECP2 AP3D1 CRIPT HCN4 ARL1 ADAMTS5 DENND11 FEM1B UBE2J1 ARSJ RASA2 JAZF1 AK4 NPAS3 MKLN1 ALX4 PHAF1 PTPRJ MYO5B GIGYF1 ATG7 TANC2 PCMTD1 UBE2B PRDM10 AKT3 RB1 TMEM50B KLF9 KLHL36 LUZP1 PLS1 FGF12 BCR ARHGAP35 XRRA1 SORL1 WNK1 SLC25A36 ZBTB6 BTG2 KPNA3 CPEB3 PTGFRN VASP MPDZ LRP1B ZNF805 ACIN1 HP1BP3 SESN2 APBB2 PHLPP2 PURA HOOK3 ITCH CCSER2 PREX1 TSC22D2 PPP6R2 COL19A1 E2F3 EEA1 CDCA7 GALNT10 DSG4 FMNL3 RAB11FIP4

Column: 41598_2025_23332_MOESM1_ESM.xlsx-Table_S3-Supplementary_Table_S3_Putative_target_genes_of_miR-339-3p
Genes (10): MMACHC USP25 LMX1A TUBB MSL3 NR3C1 CRNKL1 ATP6V0A4 CCDC77 ADAMTS14

Column: 41598_2025_23332_MOESM1_ESM.xlsx-Table_S3-Unnamed_1
Genes (9): NREP DLK1 RNF150 TAFA2 ARX TBX4 KLHL18 PHIP KPNA1

Column: 41598_2025_23332_MOESM1_ESM.xlsx-Table_S3-Unnamed_2
Genes (10): SHOX2 KLHL29 ZNF862 SULT4A1 GPRC5C NOL3 GNL1 DDN RNF2 IGHMBP2

Column: 41598_2025_23332_MOESM1_ESM.xlsx-Table_S3-Unnamed_3
Genes (10): CRCP LRRC15 CERS1 PRKCE CLIP2 FAM222A TMEM151B SCRT2 IP6K2 MAP9

Column: 41598_2025_23332_MOESM1_ESM.xlsx-Table_S4-Supplementary_Table_S4_Putative_target_genes_of_miR-181b-5p
Genes (207): E2F5 TCERG1 PCDHA4 SLC4A10 NEK7 INO80D PI4K2B ADCY9 SLC7A11 NR1D2 DNAJC13 TRIM2 TRIM71 YTHDC2 BEND3 CLIP1 TADA2B LMO1 LYRM1 ZIC3 ZNF268 GATA6 PRLR KLHL2 CREBRF RLF OSBPL8 PHTF2 GSE1 GABRA1 PCDHAC2 PCDHA7 CRIM1 TMEM165 PTBP3 ARSJ DDX3X WDR82 ZBTB4 AKT3 KCNH1 MFSD6 ZNF266 TMEM64 FIGN ZNF302 PCDHA2 KATNBL1 USP33 SALL4 LARP4 NUS1 DMXL2 KMT2C HOXC8 CBX7 PCDHA10 GPD2 EPC2 SLAIN2 ACVR2B PIAS1 MB21D2 SS18L1 ZNF597 SPIRE1 PPFIA1 SEC24C RALGAPB PCDHA13 KLF15 ARHGEF3 ATXN3 BIRC6 NAALADL2 ZNF780B TMEFF1 POU2F1 MIDEAS HYCC2 GIGYF1 PCDHAC1 ZFP36L1 PNRC2 AKIRIN1 HEY2 PAX5 PAFAH1B2 RNF217 CDON PITPNB ETS1 SPRY4 PAX9 ONECUT2 CLASP1 NIPAL4 AFG3L2 PPIP5K2 UBP1 PCDHA5 PCDHA12 KLF6 C2orf69 CEP97 FNDC3B ST8SIA4 HMBS TXNDC12 ARF6 MBOAT2 AMER2 CNTN4 ATM KIF3B CREB1 NCOA2 ACVR2A ATP2B1 ZNF704 PCDHA3 SPP1 SCD GSKIP MARK1 PCDHA6 ZFP14 BHLHE40 PRKCD DCBLD2 MTF2 IL1A ZNF426 PCDHA8 NR6A1 LGALSL UBE2D3 EPHA4 TBC1D1 SLITRK1 PSPC1 SIK3 PRRC2C ZNF800 C2CD5 MGAT2 SSX2IP HIPK3 BAZ2B PLAG1 CPNE2 PROX1 HIC2 G3BP2 MAMDC2 PLCL2 ATXN7 HSP90B1 IQCJ-SCHIP1 ZFP36L2 DOCK4 KIF3A PCDHA11 TNPO1 NOVA1 ZNF594 PCDHA1 KMT2A SOWAHA BTBD3 PEAK1 TMEM87B TGFBR1 GPD1L CHIC1 SESN3 ANKRD44 TCF7L2 PCDHA9 KCNQ5 KAT2B BCLAF1 THRB CPD SEMA4G ADAM11 NOTCH2 SIPA1L2 CTTNBP2NL KLHL29 UBE2B OSBPL3 ZIC2 S1PR1 CDYL LIN28B PDE5A USP42 MIER3 BRD1 SLC25A37 PPP3R1 LCLAT1 ETNK1 IPO8 RBBP7 AP1G1

Column: 41598_2025_23332_MOESM1_ESM.xlsx-Table_S4-Unnamed_1
Genes (208): KCNJ10 PAPOLG RAB8B CLVS1 TNF LPCAT2 SLC12A5 LRRC8D KDM5A ZDHHC3 APOO AP1AR KPNB1 ATXN1 CDC73 FGD4 MAP2K1 RASSF2 RAB30 CNOT2 TAOK1 FNIP2 MAN2A1 FBXO34 MYBL1 ANKRD13C GOLGA1 MCC CBFA2T3 CALCR ASAH2B ATMIN LIMCH1 PTPN4 GRB10 GRIK2 GHITM ZFAND6 ACER3 RECK STXBP5 OTOGL ATP1B1 MBNL2 SLC2A3 GPBP1 CCP110 ZFP62 IPMK POLQ KRABD4 FAM3C PDAP1 TBC1D14 PHIP PDE3A PAWR SRSF7 RASSF8 CHD1 DNAJA4 ZDHHC7 PBX3 CARM1 PCSK1 BRWD1 JARID2 CTDSPL RNF34 NLN SACM1L KIAA1549L RIMKLB SMAP1 NIPBL GPR137C RAB3IP GOT2 ESR1 SLC35F3 IGF2BP2 GRM5 FHIP1A TAB3 TTC39B TNRC6B PLAU RPS6KA3 ATP2A2 DERL1 CCNJ ZFP1 SIN3B FOXP1 PNISR LIN28A NR2C2 SERTAD2 DEPTOR SPECC1L CNKSR2 LRBA MAPK1IP1L CCNK PHLDA1 NR4A3 ARL5A GCC2 HOXD1 CHMP1B ZBTB43 BAG4 CPOX APBA1 BCL2L11 SIX4 CDH8 ENTPD6 ADAMTS18 SAMHD1 ADO ATP8B2 CNKSR3 ASTN1 TBPL1 CPEB4 SLC25A36 SRGAP2 NCALD ABTB2 YLPM1 NLK RAD21 HOXA1 CALM1 ADAMTS5 RPS6KB1 CECR2 LRRN1 ADARB1 ACAP2 DLG2 RNF169 LOX BRAP LEMD3 CCNDBP1 BCL2 KLHL42 TBC1D4 DNAJC3 SYNPR RLIM TNS1 QKI BLOC1S6 RORA OTUD4 DCLK1 NAA50 TBCEL DUSP6 TM9SF4 MYCBP2 MTPN FKBP1A ENAH DEK EYA3 MEGF9 AGO4 TNFRSF11B NAB1 TMED4 E2F7 CCL8 MLXIP SCHIP1 PALS1 NKAIN2 CDK17 MTX3 ITGA3 RAB3C TAFA2 KLHL5 PKNOX2 RASSF1 KPNA1 ATP2B2 KANK1 ESM1 FNDC3A PRDM4 B4GALT1 ZNRF2 UNC5D ETV6 FAM135A ZEB2 XPO7 SH2B3 FSD1L HECA PARM1 AP1S3 PHACTR4 UNC80

Column: 41598_2025_23332_MOESM1_ESM.xlsx-Table_S4-Unnamed_2
Genes (206): PCNP RAD23B NRXN1 MTMR12 MTMR10 STIM2 RBM47 PPP2R5E CD4 YIPF4 MINK1 KCNK10 TIMP3 TMF1 TNIK CNTNAP2 FHAD1 TAF9B STRN MAP3K10 AGFG1 YTHDF3 CAMTA2 PIK3R3 VANGL1 ADAMTSL1 NMT2 RAP1B TNFAIP1 PLEKHA3 SFMBT1 RALA PTGR3 MBNL1 TGFBR2 NR3C1 HDIP1 KPNA4 ASXL3 ANKRD52 SIX2 SMCO1 RNF182 CDC5L PDGFRA ZNF699 DCLK3 LUZP1 PDCD4 MAPK1 CLUH NEURL1B MSANTD3-TMEFF1 ECT2L PURB TBC1D24 TOR1AIP2 WASL HDAC9 IGSF11 LMO3 GUCY1A2 MED26 SLA ZNF655 MYO1E ZNF449 DIP2B PLA2G4A PALM2AKAP2 CPSF6 SERPINE1 ABHD13 DORIP1 PHF3 PUM1 CDC42BPA MELK L1CAM RCOR1 GLCCI1 TBL1X GAPVD1 ATP11C QSER1 PROSER1 MMP14 PPP1R3B PPARA SPTY2D1 GFPT1 WNK1 TMEM132B VCAN GALNT4 RABGEF1 BACH2 PPP1R2 NUCKS1 PHF2 MGA PHC3 EPB41 MAP1B DDIT4 CUL3 AVL9 DOCK10 ARL3 MEX3B MAGOHB WSCD2 GNAQ MAP3K3 EXOSC2 FRYL CD69 NFATC2 METAP2 HEPHL1 JAZF1 NPEPPS YOD1 FBXL17 SENP2 CAMSAP2 METAP1 HYOU1 MPP7 KCNA4 ZFP82 LMBRD2 SRPK2 FMR1 LPP RNF145 ACSL6 PDCD6IP CALR PPP1R12B C8orf44-SGK3 RFTN2 CARD11 FHDC1 LRRC32 CBLB CBX4 MSI2 TMEM131 GPSM1 SGK3 GABRA4 POC1B-GALNT4 INPP5A TTBK1 PAM HCN2 ZNF283 TSC22D2 ZBTB34 HOXA11 LPCAT1 SLC35E1 LIF PTBP2 EPB41L3 XRN1 CRISPLD1 MTMR9 NEGR1 DUSP5 VHL ZBTB41 COPS2 USP15 FBXO33 HIPK1 DYNC1LI2 ZMYND11 MED8 HLF ZNF514 IGDCC3 CAPRIN2 TMEM127 ARNT2 BMP3 DDX3Y MEF2A SLC10A7 UBE3C NFAT5 RIN2 ZC3H6 PRKG1 DCUN1D1 MBTPS2 TULP4 IRS2 ZNF136 USP9X CAMKK1 CUL5 MAP4K4 FHIP1B ITGB8

Column: 41598_2025_23332_MOESM1_ESM.xlsx-Table_S4-Unnamed_3
Genes (206): DNAJC5 CHURC1 GAD2 CRYBG3 RMND5A PRICKLE2 INPP5E AKAP5 SLC35A3 SLC26A4 ARF3 KCNC2 HECW2 B3GALT1 ACVR1C ELAPOR2 CD2AP AFTPH PDXDC1 ZFHX4 TBL1XR1 ZNF470 MECP2 WASF1 DNAJC21 KCNN3 DRAM1 NPTXR PLXNC1 TRNP1 ELAVL2 MAPK8 HSPA5 RORB EVI2A CRPPA PPP1CB TRPM3 ABI3BP ZDHHC21 NKX3-2 CLOCK WDR37 RNF144B HLTF TGIF2 RFX3 USP8 CCDC117 SBNO1 CCDC6 TTC39A SLC25A25 SOCS4 KRAS MAP1A TMEM47 KLHL15 IPO5 MID2 PSAP CMPK2 CHD7 ASIC1 EGR3 ZNF562 TANC2 CREBZF ANKRD50 NAA15 KLF7 NOG RPS6KA6 NACC2 PLCXD3 SPAG9 PAK4 CLMN GLIS3 GID4 LCOR SLC19A2 KCTD10 PTPRE ANP32A SRSF10 GRM1 SLITRK4 ADARB2 NMNAT2 PODXL RAN YWHAG RNF8 ITGA6 COL16A1 SOX6 RSPO2 ITSN1 SLC25A24 CDK8 ATP8A1 GDI1 SEL1L TMEM106B SIRT1 TUBB UNC5A ZBTB7A FOS PGM2L1 ST8SIA3 SLC2A14 PDPK1 DOCK7 SCOC DUSP10 INO80 VKORC1L1 CACNA2D2 FMNL2 STC1 SEMA4C F2R PIK3C2A MED12L SLC16A6 GPCPD1 FOXK1 GALNT16 C6orf89 SNAP25 GATC PRKCE ERLIN2 PAFAH1B1 PRKAR2A CREBL2 FAM13B CDX2 SRGAP1 MAEA SNN PGRMC2 NSG1 EIF4A2 RALGAPA2 MITF GNB4 MKNK2 WIF1 PTEN DNAL1 SLC16A7 DMTN TUB SLC26A9 MIP AAK1 YWHAB CAND1 BPTF TARDBP MME PHOX2B STAU1 IPPK CTIF HOXB4 YWHAZ PDIK1L MLEC DDX5 ELAVL4 PAN3 FLT1 ILF3 KITLG HIPK2 GRIK3 SNAI2 AFAP1 SECISBP2 ZNF664 CCAR1 ATL3 EVX1 EEIG1 NBEA DIP2C BCL9 LRRFIP1 TBC1D9 MAP3K9 ATP8B1 CNR1 IQGAP2 ANKFY1 ACAN MLF1 STXBP6 PHLPP2 AFF1 MFAP3L TM9SF3 NFIB
